Paper: PMC5154328
Source: Rummagene, which extracts columns of genes from supplementary tables. Genes are given as human symbols even where the study used another organism, and not in the table's order.

Column: main.nxml--VPS
Caption: in vesicular transport to, within and from the endosomes in yeast and other eukaryotes (**Table 1**)  Vacuolar protein sorting (VPS) proteins described in yeastVPS10VPS26VPS29VPS35VPS51VPS52VPS53VPS54VPS11VPS16VPS18VPS33VPS3VPS8VPS39VPS41VPS9VPS45VPS21VPS15VPS34VPS23VPS28VPS37VPS22VPS25VPS36VPS2VPS4VPS31VPS32VPS46VPS60VPS1
Genes (24): VPS4A, CHMP2A, VPS29, TGFBRAP1, VPS28, VPS25, VPS35, VPS53, VPS52, PIK3C3, TSG101, SNF8, VPS36, VPS41, VPS45, VPS39, VPS54, VPS8, VPS18, VPS16, VPS26A, PIK3R4, VPS51, VPS11
